Paper: PMC11023677
Source: Rummagene, which extracts columns of genes from supplementary tables. Genes are given as human symbols even where the study used another organism, and not in the table's order.

Column: media-1.xlsx-S1-Table_S1_ClinVar_annotations; media-1.xlsx-S2-Table_S2_Comparison_of_deep_learning_models_against_ClinVar_annotations_at_the_variant-level; media-1.xlsx-S3-Unnamed_1
Genes (5): ATM, BRCA1, BRCA2, CHEK2, PALB2
